Paper: PMC3461018
Gene lists read by software from the paper's tables and supplementary files (Rummagene). Names were converted to human gene symbols, whatever the organism studied; row order is not kept.

Column: pone.0045486.s007.xlsx-AdditionalFile4-RefSeq_ID
Caption: and gene promoters and were able to map 241 regions to 310 Ensembl genes (**Table S1**)  List of H3K4me3 DMRs and overlapping genes. The chromosome, start and end columns refer to the significant DMRs detected by WaveSeq. The columns S.inf and S.ctl contain the normalized reads (per million) mapped to the DMRs in the infected and control samples of the S group, respectively. P-values are calculated by WaveSeq using an exact binomial test and fold change = (S.inf+1)/(S.ctl+1). The columns RefSeq_ID and Ensembl_ID contain RefSeq and Ensembl genes that overlap the corresponding DMRs.(XLSX)  Click here for additional data file
Genes (125): ACAA2 ACSL5 ADIPOR2 AICDA ARF6 ARHGAP15 ARHGAP25 ARSK BLNK BOK BRIX1 BRSK2 CALHM5 CARD11 CASP8 CCND2 CD44 CD69 CD72 CD81 CENPK CFLAR CHCHD4 CKAP2 COTL1 CSNK1A1 CYTH4 DAPK1 DAPP1 DDX55 DNA2 EEIG1 EHD3 EIF2AK2 ELMO1 EVI2A EVL F2RL1 FAM53A FOXM1 G2E3 GANC GLRX5 GNB1 GPR137B GPR174 GPX7 GRB2 HINT1 HMGCS1 HNRNPH1 IFIH1 IKZF1 INVS IP6K2 IRF1 ITGB2 ITM2A KDM3A KLHL6 KPNA2 LCMT1 LCP1 LMBRD1 LMNB1 LY6E LYN MAGT1 MATR3 METTL14 MLF2 MOV10 NBL1 NBN NCOA7 NIBAN1 ORC1 PARN PARP4 PIAS2 PIK3AP1 PIK3CG PLEKHA2 PLIN2 POU2AF1 PPFIBP1 PSMA2 PSPC1 PTPN11 PTPRC RAC2 RASGRP3 RBM24 RSU1 RUNX1 SAMSN1 SDK1 SKI SLBP SLC17A9 SOCS1 SPI1 SRSF10 SRSF7 STAT1 STX7 SYK TBL3 TGFBR2 TLR7 TLX3 TMEM167A TNFSF13B TRAF5 TRIB2 UBE2E3 UBE2F UBLCP1 VGLL4 WDR70 XPO1 XRCC3 ZC3H14 ZNG1A ZYX
